Paper: PMC7597224
Source: Rummagene, which extracts columns of genes from supplementary tables. Genes are given as human symbols even where the study used another organism, and not in the table's order.

Column: DTI-14-1.nxml--Gene_symbol
Caption: in tumors that showed clear cells than in tumors which had no clear cells (**Tab. XIII**)  Differentially expressed genes between HCC tumors with clear cells and those without as regards human insulin signaling pathway gene expression levelsAbsent (n = 17)CEBPBGPD1HK2IGFBP1PIK3R2
Genes (13): ADRB3 CEBPA DUSP14 ERCC1 FRS3 IGF2 INS IRS1 JUN MTOR PIK3R2 PPP1CA RPS6KA1

Column: DTI-14-1.nxml--Unnamed_0
Genes (5): CEBPB GPD1 HK2 IGFBP1 PIK3R2
